Paper: PMC9495382
Gene lists read by software from the paper's tables and supplementary files (Rummagene). Names were converted to human gene symbols, whatever the organism studied; row order is not kept.

Column: biology-11-01325.nxml--Cell_Cycle_Regulation_and
Caption: a specific type of stress. Examples of genes under p53 control are reported in **Table 1**  Examples of transcriptionally activated target genes of p53 and their functionCES2CPEFUCA1GLS2ISCUNADSYN1NTPCRPANK1PGPEP1PRKAB1RPS27LSCO2TIGAR
Genes (16): AEN, BAX, CCNG1, CDIP1, CDKN1A, CYFIP2, DRAM1, DUSP14, EDA2R, EPHA2, FAS, FDXR, GADD45A, GRHL3, IKBIP, LIF

Column: biology-11-01325.nxml--DNA_Repair
Genes (8): PMAIP1, PPM1D, SAC3D1, SPATA18, SULF2, TNFRSF10B, TP53INP1, TRIAP1

Column: biology-11-01325.nxml--Cell_Growth
Genes (15): APOBEC3C, ASCC3, BTG2, DDB2, ENC1, FBXO22, FBXW7, MDM2, MICALL1, POLH, RRM2B, TM7SF3, TMEM68, TRAF4, XPC

Column: biology-11-01325.nxml--Transcription
Genes (9): CSF1, FOSL1, GDF15, IER5, KITLG, PADI4, PGF, SERPINB5, TGFA

Column: biology-11-01325.nxml--Signal
Genes (8): ATF3, DNAI3, GPR87, PRDM1, ZNF219, ZNF337, ZNF561, ZNF79

Column: biology-11-01325.nxml--Biosynthesis_and_Metabolism
Genes (11): CERS5, FAM13C, GASK1B, LAPTM5, MIMS2, PHLDA3, PLCL2, RRAD, TLR3, TSPAN11, ZMAT3

Column: biology-11-01325.nxml--Unnamed_6
Genes (13): CES2, CPE, FUCA1, GLS2, ISCU, NADSYN1, NTPCR, PANK1, PGPEP1, PRKAB1, RPS27L, SCO2, TIGAR
